Paper: PMC12439125
Source: Rummagene, which extracts columns of genes from supplementary tables. Genes are given as human symbols even where the study used another organism, and not in the table's order.

Column: v1.xml-Table_1-Complex
Genes (25): EDC4 XRN1 CNOT10 CNOT3 DDX6 PAN3 CNOT11 CNOT2 EXOSC5 EXOSC1 EXOSC3 DCP2 EXOSC7 SKIC8 EXOSC4 EXOSC9 CNOT9 EXOSC6 EDC3 EXOSC2 DIS3L EXOSC8 PATL1 SKIC3 CNOT4

Column: v1.xml-Table_2-Pathway
Genes (6): SMG6 UPF3A N4BP2 EDF1 SMG1 UPF2
